Paper: PMC11849351 (part 1 of 2)
Source: Rummagene, which extracts columns of genes from supplementary tables. Genes are given as human symbols even where the study used another organism, and not in the table's order.

Column: 13059_2025_3484_MOESM1_ESM.xlsx-Table_S5-Cluster_1
Genes (1814): SSR2, TSPYL4, MTSS2, HSPA2, SNRNP70, HAUS1, FBLN7, ELP5, SPG7, RGMB, GABARAPL1, UBALD2, PEBP1, NUDT22, DAPK1, MTG1, RNF126, GNG4, GRAP, RBM11, CSF1R, SLC35H1, L3MBTL2, PDXK, SLC7A6, ENTREP3, HAUS2, PGAP2, DUSP1, DEGS2, PGS1, ZNF839, MAP6D1, FUT2, GPN3, PIP4K2B, FAM168B, NLRP2, YWHAG, NELFB, TCEA3, ARHGAP45, PRDX1, CYP2F1, SPDYE6, PI4K2A, PNPLA7, APBA3, RAB3A, ZNF891, NPIPA5, RABEPK, SBDS, STIMATE-MUSTN1, NBPF14, NPTXR, MLF1, PFDN2, ZNF282, SH3GLB2, DDX19B, GLI1, IDS, ZNF561, ENGASE, TMEM63B, SPPL2B, SLFNL1, NFKB2, TIMELESS, INSL3, PCLAF, SCYL1, PAFAH1B3, NCR1, NPIPB6, PMEPA1, DHX33, SNAPC1, CSNK1G2, NSFL1C, ACBD4, SLC7A5, IFT46, FBXL19, CDCA7L, ZNF789, SAMHD1, ASL, PPP2R3B, NECAP1, CARM1, ALG12, ZNF776, UHRF1, ABCC3, ZFPM1, SLC40A1, PRMT9, GNA15, PAOX, HARS1, FKRP, CS, EIF3L, TMEM201, GMFG, GANAB, ZNF708, HNRNPA1L2, EHD1, GTF2H3, CCDC183, FLT3LG, MDC1, PIEZO1, SVIP, CENPT, HAVCR2, ZNF287, RGS10, UPF1, RBM4, MLXIP, TOLLIP, ABCA7, PID1, KCNJ14, ACP2, BUD23, QSOX2, SPDYE3, HOOK2, ZMYM1, CPNE2, CRAMP1, STRN4, MAPRE1, DPCD, TSSK3, TXNDC11, TMC6, LZIC, MUC6, PHF10, CDC42BPG, DHFR, YIF1B, RAB3D, TMEM143, TSLIG3C, RASA3, MTFR1, PHRF1, ULK1, EEIG1, SPSB1, ZNF490, FXYD7, AKIP1, AARS1, ALDH2, ITGA3, ACO2, GCSH, GNA12, RABEP2, SLC12A7, SEMA4C, DLG4, THAP4, TELO2, PIP5K1C, F5, CYB5R3, OXNAD1, PIK3R2, BYSL, SLC66A1, NECAP2, GATC, EPHB6, PER2, CHRNB1, RTF2, UBC, MLC1, ORAI2, GAL3ST4, NUP188, TPD52L2, UNK, BTBD2, RBM48, SUPT6H, SUGP1, EYA4, USP19, DBR1, PCSK4, SMTNL1, ZNF48, NDRG1, DMTN, NFIC, MCRIP1, UBIAD1, TACC3, WHR1, MAN2C1, CBY1, FANCE, GRAPL, RASGRP4, ZC3H12D, SMDT1, AKAP8, ZNF92, MMGT1, ZNF699, VIPR1, SP1, KAT8, IQCE, SMN2, H4C3, NUP160, POR, MUC20, DNMT1, NPIPB11, DNAJB1, TYK2, SEMA4A, ZFYVE1, TPPP, CCDC142, GPN2, ASPSCR1, COL6A1, PHF5A, CHKA, UBE2L6, YJU2, VPS29, LMNB1, NIBAN3, HFM1, IMP3, ARL2, MAP3K14, CYP2S1, SAE1, PAX5, SGF29, SGSH, DBNDD1, TUBGCP2, LONP1, TMEM161A, IFI35, DOP1B, TBC1D25, FN3KRP, POLDIP3, EXO5, NAPA, TMEM204, STX10, DDA1, UBQLN4, TSPAN9, PTK6, MRPL21, PSMB5, ZDHHC5, DHPS, MKRN2, XPC, MEX3D, INPP5A, DCDC2B, PPP2R5D, IQCN, LMTK3, C5AR2, VPS11, GSR, PDPR, SDC2, PPP1R15B, UAP1, ODF2, ZNF844, TPCN2, TUBA4A, PGLS, TMEM91, TAB1, TIMM10B, PFKL, POLR3K, FBXO31, ATAD3A, CRTC1, TCEA2, ATP5MC2, GPATCH3, CNOT10, NSUN4, NIPA1, USP53, DPP3, D2HGDH, TRABD, QRICH1, WDR46, DDIT3, TXN2, DCLRE1B, TSFM, ZCCHC14, PLA2G6, WBP2, BTBD18, GTF3C2, ZNF563, NDUFS3, PRKACA, EBI3, PRUNE1, P2RX7, H1-3, ZIK1, ZSCAN2, FITM2, ABCA3, LGMN, AMDHD2, ERBB2, GTSE1, HEXD, NFU1, MAD2L1BP, ATP5ME, TOR1B, ZNF331, PIP5KL1, PNPLA8, PRPF8, SF1, SHPK, PNKP, TRMT10C, GTPBP1, HMCES, TMEM94, BTBD19, GGT7, LSM2, POLRMT, INPP5K, JADE2, KLHL11, PRKD2, DDX47, TMEM216, NARF, LZTS3, COMMD7, FTH1, CEP19, TFAM, RNF157, PADI4, AFG3L2, DPYSL4, ZBTB4, SEH1L, NCLN, RAPGEFL1, SESN3, URM1, ZFP3, MAPK8IP3, SELENOM, ARPC1A, ZKSCAN5, EIF4EBP1, ZFAND2B, VPS9D1, SGSM2, UNKL, PANK2, IL10, HABP4, SIVA1, LSM4, SLC39A3, FAM209B, DNM2, BIK, MYL11, CNNM4, TECPR1, SNTA1, ZNF17, FAM216A, GTPBP3, NUDC, PLEKHB1, ATP6V0A1, SNPH, GYS1, PPP2R1B, RNPS1, PIGA, GLOD4, RAB20, TUBG2, GATD1, PHC1, CORO2A, ACTN1, SNRPD1, GPA33, PEX26, RAB5B, PRKCZ, WDR91, BPGM, COX14, ZNF135, MRPS21, ZSCAN18, TTC31, ZNF669, NBPF9, PI4KB, TIMP2, KIF21B, WDR47, CDK7, ARHGAP5, DNAJC2, SYMPK, NOC2L, TXNL4A, OCM, CSRNP1, ZNF320, PSKH1, PPM1D, PPIH, SPOCK2, SAMD4B, PHF13, IRS2, NFKBIL1, RARA, NDST1, SLC8B1, CTDNEP1, ARHGEF1, KEAP1, SERINC5, YJU2B, NCF2, KCTD5, CA6, MCAM, BOK, GCHFR, TRAPPC6A, WDR74, TAMALIN, RUFY1, DFFB, PREPL, LMNA, ACAP1, PLXNA1, TMEM79, PMF1, HSDL1, LIPT2, PGPEP1, BRD1, SNN, FOXM1, ZNF528, BTK, YBEY, NOA1, SLC16A10, GTF3C6, TANGO2, RINL, LMBR1L, LYSMD2, RBM47, EGFL8, NOB1, MRPS18B, QPCTL, UBASH3B, CACNA1I, UNC119B, PTPA, SH2B2, POMGNT1, DAXX, PLEC, CD69, TOMM6, DBN1, MIER2, NR4A1, NIPSNAP1, NDST2, NFATC1, IPO7, MAN2B1, ENTPD6, NOP2, SURF4, MAP1LC3A, SDE2, MRPL37, HTR6, MTO1, RAE1, WDR83, HPCAL4, NR4A2, ABHD8, SARDH, FXR2, ZNF837, BRAT1, TRNAU1AP, IFI27, SLC35A2, CRAT, FXYD5, RHEB, ZNF500, SLC19A1, FBP1, DDX23, SETD1B, PELP1, SLC22A17, PTDSS2, PDE12, INTS1, DDX11, MED24, CCDC9, PITPNM2, XRCC1, SLX1A, NUDT13, KBTBD4, FAM220A, CEP68, CTCF, USP18, ZNF623, SREBF1, GPR160, TOP1MT, POLD1, TMEM191C, CCDC167, RGPD2, ENG, AGPAT5, RFC4, SLC27A4, ZBTB10, CD200, LYPD3, HAUS3, ZBTB32, MYO15B, IL4R, PRPF31, SREBF2, SLC9A1, MROH1, URGCP, MAN2B2, NR4A3, ISY1-RAB43, RWDD4, DDX24, PLCG1, IL4I1, METTL2B, XTBD1, ILF3, A1BG, ARL10, MIER3, COMMD6, CCDC137, ZNF668, TSR1, WDR90, SIRT3, TNFRSF9, UBE2L3, STRADA, ZNF791, CCNYL1, STX1A, RHBDD3, ZFP14, CEP72, LIAS, EIF4A3, KATNA1, ZDHHC11, ZDHHC4, PSMB3, KIFC1, CYCS, DHX37, CD22, THRA, SOCS4, AQP3, PTPN23, CAMLG, MRPL45, PLCXD1, RMND5B, WDR6, PKN3, RINT1, AVPI1, CTU1, POLR2A, DNPH1, PISD, SEMA6B, CD5, ANGPTL6, HSPBP1, GMEB2, TYW2, EXD3, TK1, TOX2, IFFO2, MAP3K10, NBPF15, ATP13A1, RLIM, SGTA, PDP2, ZNF557, MAGOH, PQBP1, MVB12A, MYLIP, IGSF9B, SKI, EEF1G, EMG1, SLCO5A1, SUN1, DSCC1, NMRAL1, EPHB4, PLIN3, ALPK1, MFNG, SUPT5H, PSMA6, LSM1, TSTD2, CSRNP2, ITIH4, SULT2B1, LAT2, ZNF747, COQ8B, PDCL3, DDX19A, HSCB, KCNH3, EEF1D, ARHGAP9, PPP6R1, EEF1B2, AKIRIN1, PRR12, VDR, RCC1, VASP, ZNF512B, TSPYL2, MINK1, TOM1, PGM3, DPH1, TARS2, ACP6, MRI1, COL1A1, MRPL54, ZNF487, PEX6, SPAG4, MSL3, NDUFA13, THG1L, ZNF341, CLEC4F, DSN1, SCAMP4, TOP2A, MLF2, CRIP2, SPEG, CCDC124, RGS16, MAD2L2, KCNH4, PLCG2, PRIM1, KDSR, CXCR5, MRPL32, MYL5, MAN1B1, SNF8, SNRPD2, NKRF, TINCR, SLC2A3, RGPD1, AP3D1, RAVER1, GDPGP1, SBNO2, SLC25A44, CCDC157, COQ4, MYH7B, TIMM17A, ACADS, ERCC1, TOB2, SMARCC2, TRMT1, ARHGEF18, UBE2S, INPP5B, CLCN7, SLC5A6, CSF2RA, MINDY1, RAB33A, CUEDC2, LGALS2, CLEC17A, RTN2, ASIP, DEF8, SARAF, NACC1, CRLF2, SUMO1, UBAP1L, GRWD1, CLCN6, NPIPB15, METTL23, ADGRL1, SPATA2L, ECE1, TIMCC, GET3, STYXL1, RANBP10, ZNF701, KCNQ1, RNF138, CCT4, ZNF426, TATDN3, EAPP, ZER1, SLC66A2, MRPL49, PSPN, SNRPA1, DELE1, GNL3L, PLA2G15, SIGLEC5, CBX1, CCL22, ACTR6, FOS, NIPA2, ARL16, TSC22D3, ANAPC11, C5AR1, BNIP3, ATG2A, GET1, RBMX, QTRT1, LTK, TUBD1, CTH, POLR3H, CORO7-PAM16, MSL3B, PSD, EPHX2, ABR, DAG1, CMPK1, CLSTN1, BCL7B, NEDD8, WDR81, NDOR1, DARS2, PWWP2B, GOT1, SEC14L2, COL18A1, SERPINE1, SNED1, LEO1, OPA3, DHTKD1, TMIGD2, ZNF672, CDC6, PEX16, CNOT12, SLC25A16, LIMK1, ARL5B, SPATA21, SCIMP, ASMTL, AP2A2, TMEM187, NR1H2, TFE3, LINGO3, CASP6, FLAD1, NME4, NDUFA7, AQP11, FRMD8, LTB, UFC1, ZNF154, TNFRSF10A, BAIAP2L1, GAS6, GBA1, NOLC1, MFGE8, CYP2R1, SIN3B, TUFT1, NUSAP1, ZNF517, IL3RA, SPIB, MAVS, CDA, TMEM8B, TM9SF1, TXK, MRM1, PLK2, GPRASP1, PMEL, AAAS, ZNF432, FUS, MCRIP2, CKAP2, SFXN2, NR2F6, MATR3, ATAD5, PLD6, UVSSA, SNX11, MCAT, RACK1, WDR45B, FAM177A1, KDELR3, PRPS1, SLC26A11, ADGRE2, RABGEF1, TEP1, SLC49A3, CBR3, PLD2, ZNF70, LAMP3, DNAJC25-GNG10, SLC12A9, MICALL1, BRI3, PKD1, TPCN1, ITPKB, NR1I3, YJEFN3, OTUB2, E4F1, ESPL1, PDE4A, UBXN6, BRF2, NXF1, ZNF554, EXOSC2, FLYWCH1, RFX2, GMIP, HPCAL1, ELAPOR1, PRKAR1B, CTNS, SZRD1, PITPNA, MRPL38, DBNL, CCR7, ZC3H7B, RNF41, HCRTR1, POLR1C, CDK5RAP3, NISCH, BAIAP2, FOXP3, AGAP3, UNC45B, BORCS8-MEF2B, WRAP53, ODC1, ATF6B, PIAS4, SRSF7, PHF12, ADSL, MRPL20, NARS1, RCN3, PSMC4, SPATA24, TMC8, SNX21, POMT1, DAPK3, DYNLT3, DMAC2, EDC4, USE1, RFT1, PEX11G, TP53BP1, ZNF460, MED1, DENND5A, R3HDM4, TMEM63A, SH3YL1, CSNK1D, TMEM45B, HSPA6, ARMC7, CD70, GMEB1, PPP1R12C, FBXW9, SLC35E4, GCN1, TGIF1, PLPP2, CTDP1, MED12, ING4, SERTAD1, LPAR5, GNA11, EEF1A1, DPH7, PHYH, PBX4, ICOS, ANKS3, CRELD1, CD302, COX4I1, MRPL30, LETM2, FLYWCH2, TRIM65, EVI5L, CCR4, REXO1, LTBP3, F11R, RRP7A, IL6R, PNPLA6, FUZ, ABCG1, PIGX, LRRN2, ASF1B, DDX59, THBS3, DDHD2, ZNF506, MAP3K11, CEP55, SNAPC5, FASN, TMEM219, NPLOC4, HIGD1B, PFKFB4, NOP14, FCF1, KCTD2, SMYD4, ZNF367, CFAP36, KLHDC1, IL12RB1, ANO9, BIRC2, P3H4, NDUFB3, ABCB8, CC2D1A, SLC43A2, HSPH1, CEP170B, MDP1, LMNB2, ZNF461, NFKBID, AARSD1, PSMD9, PHKG1, GCDH, ZNF256, HSH2D, SLC35E2B, SPATA2, CETP, LIG3, PPAN-P2RY11, NASP, PKN1, TMF1, FBL, SLC39A1, CHID1, TMEM248, ABCC10, SFI1, AHCY, MEI1, GTPBP6, SLC25A23, TNNT3, DCST2, ZNF26, PYGM, DNAJC17, SIK1, NEU1, CDCA8, CERCAM, MAL, TCF7, TMEM223, IL27RA, TECR, FAHD2B, KIF1C, SPAG5, GGA1, ACE, ATAT1, PLEKHG2, CLEC18A, DLD, TMX2, SERPING1, SLX4, SRSF5, PIK3IP1, KCTD21, RRP12, ELOC, NINJ1, DPM1, ZNF575, TMEM39B, SNX6, PODXL, CRB2, SRGAP2C, GTF2IRD2B, STAG3, RPAP1, PYY, DNASE1L1, ERCC2, VPS4A, RFC2, ATP5MK, CRK, GLE1, EXOC7, TFAP2E, BUD31, TICAM1, POMZP3, ZNF570, HDGFL2, SORBS3, REC8, GP6, CENPM, CLPTM1, KCTD13, LSM10, DENND1C, KLHL25, DTWD2, TCP11L2, DTYMK, ESRRA, PLXDC1, FOSL1, CCDC174, SMIM7, TNK1, SCML1, NAIF1, ZC3H3, AP5Z1, AREG, ZNF431, CRY2, DDX39A, BAG6, IGHMBP2, GALT, MTA1, RBM43, FBXO6, ARPC4-TTLL3, SIRAL2, CNIH1, STARD3, CA11, TCF25, TUBGCP6, NCAPH2, DGKZ, HIC2, DNAJA3, SIDT2, MEOX1, FAM3A, BECN1, ECSIT, CSAD, CLASRP, RFXANK, MORN3, ARRB1, MED25, G6PD, ENOPH1, LIG1, PFKFB3, MORC2, MBD3, ITGAD, SPHK2, PXMP4, RAB35, SLC22A23, NAALADL1, IRF1, LAS1L, TEFM, TOP3B, MIGA2, RILPL2, AP1AR, DAZAP1, ZNF496, ZNF682, AP3M2, H2AC11, ICOSLG, NUBP1, SHC1, TRAP1, GID4, COPS3, JUN, IGFBP4, GRAMD4, GSTT1, HAPLN3, TRIB3, NLGN3, HMGCL, EIF4H, ALKBH4, STK36, TOP3A, LSR, PABPC1L, CXCL13, ICAM2, ZNF526, XKRX, ARHGAP4, PRMT7, UQCR11, ZNF574, GLA, FAHD1, GPR35, BRD9, MEGF6, KIF3A, SLC1A5, ZNF136, JOSD1, MRM3, DTD2, PPP2R5B, PLEKHA7, DDX54, CHD3, GCH1, ADAMTS10, PPP1R8, AKT2, PYGB, CTSL, GPR183, SUSD4, BAG3, SMN1, ADNP2, CDC37, KIFBP, ARID5A, ZNF549, CHMP1B, OBSCN, ANKLE2, NPAT, DUSP3, MYBL2, SUGP2, RABL6, RPGR, BAHD1, TTC9, BDH1, CRYBG2, FUCA1, ZNF785, PRR3, ZNF260, ZNF329, RAB15, MMP17, RNF207, MZT2A, ZNF586, TBC1D17, SLC35E1, SNIP1, RANBP3, LUC7L, KLHL26, CDC42SE1, SIRT6, ORC1, MPND, INTS11, IMP4, INCA1, AXIN2, RFX1, KNOP1, ZCWPW1, PLEKHG4, SH3TC1, BLTP2, ACER1, ANKRD30BL, PRC1, RCC1L, KCND1, SLC7A7, SRR, ZNF219, SIX3, PCYOX1, POLR2H, PASK, FASTKD5, CDC45, TEX30, DOT1L, SERPINB2, MAP1A, PLEKHM2, SLC25A30, DCTPP1, PIP5K1A, CHMP6, FLT4, SNX9, ARRDC2, MTCH1, ATP6V1E1, YIPF6, PAQR7, PRR14L, RAPSN, MAST3, GINM1, RIPOR1, CCT2, UBXN11, CWC25, ZFP41, TIPE1, TNRC18, ZBTB45, COQ8A, MCM3AP, LYSMD4, UTP15, NDUFS5, SART1, GNL1, KXD1, SIRT1, LRRC41, USP20, DCHS1, GRIPAP1, TSC2, STK11, ASIC1, AURKB, RHBDD2, SEMA4B, ZNF79, PITHD1, TRIM39, ANKRD54, ITGAE, SMARCD1, CIAPIN1, SLC38A7, DHX16, CCDC200, SLC25A10, ZCCHC10, NSUN5, STAT5A, GLS2, SCAMP2, NLRP12, SLC38A10, OGFOD3, OTUD5, MAP3K12, COX5A, TRMU, HEMK1, ZSCAN21, SNX17, EREG, PRMT5, AKR1A1, RENBP, AFF4, ADCK5, SELENOW, RELT, ANXA9, HRH2, ACOT8, MOV10, DDX51, RPE, TNK2, IFNGR2, ZNF34, TMEM120B, DEDD2, PMS2, TNFRSF10D, HAGH, TNFAIP3, DTX2, ZNF787, NDUFS7, H3C12, TRUB2, XRCC6, ATP13A2, PTP4A3, ZNF841, ZNF587B, RPAIN, EPHA1, NRIP1, MAP4K2, ZNF786, ULBP2, PPARD, NOCT, BRF1, ZNF182, TRMT2B, KLHL21, ZNF529, DDRGK1, KRT1, SSU72, LDLRAP1, SLC25A33, RPP14, TRIM74, PINK1, COG4, SIAH1, CIAO3, CD6, ATG13, RAB4B, RHPN1, RMND1, DHRS12, SLIRP, AGFG1, SSR1, PRRC2B, SGSM3, DUSP28, KLHL18, TMEM9, FANCA, TNFRSF25, ANKRD18A, MMP28, CANX, FCSK, ZNF671, TMEM179B, SH2D3A, SLC60A2, SELENON, ZSWIM4, BSDC1, NUFIP2, SGTB, PLIN4, PTAFR, EEF2, MBOAT7, SNU13, BAD, TONSL, EEF2K, GSTM2, NBPF10, MYPOP, BLK, PYM1, BNIP1, CDCA5, ZNF44, RGPD6, NEMP1, PMM1, ZNF687, SNX15, RAB11B, PHLDB3, NABP2, MOB2, FOXRED1, CAPG, RNF125, SLC68A1, MC1R, CSGALNACT2, FBRSL1, NOL12, KBTBD11, CYB5D2, PGGHG, PTCD1, LAMTOR4, CCDC120, TOMM7, ATG4B, CD28, SAFB2, RANBP2, APBB3, RGPD8, WDR62, TTC9C, CD8B, USP35, BBC3, TCN2, HID1, RCAN3, THOC5, MAPK13, DLL1, CAMKK1, NFAM1, TMEM25, FAM234A, ZNF174, SRCAP, MAFF, KLF5, SLC16A6, MFN2, WHAMM, NETO2, NUCLEOLIN, BLVRB, PLK3, AKAP8L, CENATAC, ST3GAL2, GAMT, KDM8, CGAS, DNAH1, RUVBL2, NMT1, FCHO1, CNPY2, FSCN1, SIRPG, LGALS3BP, SNX12, FKBP14, VAMP8, RBM44, USP36, TULP2, HSPA1A, PSMD3, SLC25A20, SERPINF1, TBC1D13, POU6F1, SMPD4, AXIN1, TACO1, VPS72, CLPP, UBE2I, EML2, MLLT1, TUBA1A, MMP25, RAB11FIP3, ZNF444, SYAP1, GTF2B, LDLR, DNAJA1, MICAL1, FOXJ2, CLTB, GIPC1, NUCB1, NTMT1, IMPACT, SEPHS1, FZD6, ISG20L2, COA7, DGKA, GARIN1A, HNRNPA2B1, CNTROB, GPR132, TOMM20, DEGS1, DBH, PRKCSH, ZNF551, WDR4, FCGRT, MED29, P3H1, RANGAP1, ACVR1B, MOB3A, SPAG7, ESPN, VAMP5, ALDH5A1, CES4A, SH3GL1, ZNF398, CORO7, MRTO4, CCNB1, QRICH2, NOSIP, TLE2, KCNK5, CAMTA2, SERF2, EIF3I, YPEL5, ANKLE1, ABITRAM, KLC4, TAPT1, SC5D, SCAP, KIAA0930, TOR3A, PCNP, CLN8, HSF1, CUL9, PLPPR3, NEMP2, FCAR, MFSD12, N4BP2, TFR2, SLC24A1, MYO1C, IKBKE, KPNA2, CCDC22, PCK2, NIBAN2, NPIPA7, ZNF778, GNL2, RSRC2, ATG4D, F2RL1, ZNF689, ZNF346, OAT, GRPEL1, NBL1, RNASET2, SMARCB1, RORC, ZNF101, WDR86, RBM23, SGK1, SOCS1, ADAP2, TYW5, TMEM70, CIMIP2A, SERF1A, KLC1, ATP5IF1, ING5, COL5A3, FARSA, BCAS2, TFRC, LYSMD3, ZNF681, SLC12A4, PRAM1, BCL7A, SNAP29, CKAP4, PES1, THOP1, EMC1, CDK12, HOMER3, RAB40C, YWHAZ, CBX7, NPM1, KLHL6, GTF2F1, ISG20, FBF1, ZSWIM7, OCIAD2, ALS2CL, FCGBP, MTMR4, MASP2, RSL1D1, PDE3A, CBX5, LEMD2, AMZ1, PIDD1, MAPKBP1, SERF1B, ZNF384, GRK6, PTTG1IP, ZNF382, DHX34, ATG9B, EPOR, TMEM175, ZNF484, PGAP6, CHMP4B, SCARB2, SLC5A3, LIMA1, CHMP7, CCS, CINP, UPK2, TRIM73, EZH1, SLC44A2, CLSPN, MED16, TTC21A, ADCK2, ARRDC5, PER1, RBM38, INF2, POFUT1, SEC24A, SLC3A2, SLC45A4, SLC16A1, CD27, RELB, EPHX1, SLC25A19, SLCO4A1, CDK10, ANKRD55, SH2B1, KLHL15, GRAMD1A, HSBP1L1, SNRPA, NPIPB3, HM13, PIGS, ZNF410, VARS1, ECI1, MED18, TFB2M, TIMM50, ATAD3B, INTS3, SCNN1D, DAGLB, GRIN3B, UQCRH, PTGER4, FPGS, SBF1, GREM2, BET1L

Column: 13059_2025_3484_MOESM1_ESM.xlsx-Table_S5-Cluster_2
Genes (924): PIK3C2B, QKI, PIGF, PAIP1, TBXAS1, MALT1, MRPL9, ATXN7L3B, IL15RA, COA4, LOC102723407, NPC1, IL24, TRAPPC4, SLC60A1, SLC18A2, CD2AP, FCRL1, CNP, MKNK2, TBP, PAXBP1, MTRR, CYLD, GSAP, FBXL4, SAT1, PRPS2, PLGLB1, MAF, SRRD, MAGED1, SLC12A2, ASPHD2, RIGI, METTL25B, PPM1A, HNRNPA0, DHFR2, INAFM1, SLC35B1, POLR3E, TRIM32, MTPAP, SOX4, AGAP6, ID3, TMED5, RNF149, SERPINB6, CD7, SAP30L, ZNF354C, CBX6, RAP2C, MZB1, SUMF2, AAGAB, MRPL19, ZNF626, BTLA, RAP1GDS1, BRD8, SLK, NUB1, CMC2, DKC1, ABHD16B, DOCK11, MAP3K1, FMNL3, TFAP4, EMB, MUC8, PRDM8, CCND2, LIX1L, MMD, CCNDBP1, PNISR, RASSF2, FBXO44, SON, PPOX, G6PC3, MCM7, ZSWIM1, ZNF397, DHFR, EIF2S2, UFD1, COPG1, CASP10, PARP14, NPEPL1, NOMO3, SMPD1, UBE2B, IL2RA, KHDRBS1, TIA1, MRPS33, LEPROT, FAM204A, HPGD, TIAL1, METAP1, TNPO2, BAX, STT3A, SAMD10, SCLY, PPP1CB, FAHD2A, TENT5C, ARPC4, SLAMF8, TTC39B, MED19, ZFX, MORF4L2, HNRNPD, SEL1L, ALDH1B1, CACUL1, TSPYL1, GIMAP8, STAT2, TLK1, PROX2, MSMP, S100B, POLG2, FRG1, WSB1, ZNF267, CASD1, RBBP6, CAPZA1, HAL, NDUFB4, SLC16A5, TBK1, PAM16, KCTD9, BTN3A2, FOXD2, SULT1A3, MYEF2, PGRMC2, DNAJA2, PAX8, UBR2, RMND5A, FANCL, NDUFA5, YBX1, ZNF226, OGT, CDC42, SCNM1, BCL9, HERPUD1, CPSF6, ERCC4, MAPK1IP1L, LANCL2, IK, SLC25A45, XYLT2, ADAMTSL5, ZNF580, TMEM200B, NPTN, ANKIB1, GNL3, CORT, MTURN, CRNKL1, PLCB3, CD59, CPOX, PTBP2, UTP14C, ARF4, METTL17, CNOT9, MTFR1L, RBM19, RIT1, POGZ, DHX36, NRGN, SUPV3L1, ZSCAN29, COX18, GTSF1L, PKD2, RNF146, SRGAP2, ZNF211, CPSF7, PSMB4, HNRNPH1, CPD, FAM20B, PPP3CA, GNG10, AEBP1, LIF, VPS4B, MPC1, STX7, TMEM33, EIF4B, CAP1, KCTD6, OPA1, ANKRD36B, RWDD3, HMGCR, OTUD3, KPNB1, TMT1A, ZNF337, TMEM128, EOGT, DTX3L, CDC26, ZC3H6, LRFN1, BCL10, APOBEC3C, FGD2, TTC9B, DDB2, ZNF518A, TMEM209, FKBP3, ZEB2, FHIP1B, NRIP3, CDK3, ATXN7, GLTP, PRR22, AGO2, CDK2, YWHAH, COX17, CCDC82, CHKB, KRR1, NTPCR, SEC22B, IRF4, NEU3, PSMG3, LYRM9, RAP2A, FAR1, NKX3-1, SPATA25, SLC39A9, TLE3, WRN, TENT2, PLEKHA3, PTGR3, CREB3L4, SLC26A3, PIP4K2C, ARHGEF40, CCDC93, KCNAB3, RMDN1, FBXO3, SAXO4, RBMS1, PRDM2, NHLRC3, PPP1R3E, UBXN2B, DENND11, PDE6B, TMEM183A, ERMAP, RBBP5, NOP58, EIF5A2, DEDD, WDR53, CEBPZOS, SULT1A1, KIF18B, HNRNPLL, PPP4R1, CBX3, BTN3A1, RAP2B, DDI2, RNF145, HEATR6, EIF1AD, TIMM23, EMC2, CKLF-CMTM1, ATP1B1, PIAS2, GNB3, MTX3, EIF5AL1, IL12RB2, EXOSC9, EIF2S1, NUP50, EXOSC6, CITED4, RBMX2, BLMH, STOM, WTAP, DENND10, ZNF738, ERP27, SLC51A, LEAP2, FEM1C, PRRT1, FDX1, RO60, PANK3, FICD, RNPEP, PURA, PRKAB1, TRAPPC2, PRP4K, PGAM5, NAPG, ZBED5, PDHA1, WDR26, DNAJC4, SPECC1L, CDS2, LRRC37A, NTNG2, GPALPP1, WRNIP1, TAS2R5, BTBD8, CC2D1B, TTC22, COLGALT1, PSIP1, USP25, TSSK6, CEP120, MXD1, CASP4, PLPP5, AGO4, CPNE1, ZNF284, KMT5A, TP53INP1, APOL2, SLC7A6OS, MSANTD2, CMC1, RAB5A, SET, RCOR3, WSB2, TMED4, SMC2, GPT, SYCE1L, APOBEC3D, CBR1, ZBTB43, RRM2B, PAK1IP1, RAB12, ZNF251, CENPV, HDHD2, IFT38, KLF3, BRIX1, RBFA, ARGLU1, BLOC1S3, ADORA2B, RDH10, DRAM2, CHSY1, ZBTB44, VPS26A, PRXL2C, CLEC2D, RP9, RPP21, OSGEPL1, LOC102724971, WBP4, TEX264, TRA2A, USP22, SS18, E2F2, VPREB3, NPFF, VCPIP1, MFN1, HINT3, ZDHHC13, PEX11B, CATSPER2, KISS1R, GIT1, CYB561, IFITM5, ZNF80, DCTN6, AEN, GDF11, EGR3, MTFMT, CLK1, HFM1, NUDT19, SAMD1, EFCAB10, CYP3A5, ORAI3, ARRDC3, TMEM80, EOMES, PIM2, SLC49A4, CNPY4, AP1S2, SSR3, SARM1, XCL1, TRIB2, RTCA, GAB3, NOMO1, WDR11, COX6A1, IFI6, ZNF213, ZKSCAN3, KBTBD2, ARSA, IFI44L, BRD3OS, CRYGS, PSMC6, NOG, CSNK2A2, NDC80, SETMAR, CCT6A, MED31, MDM4, PAGR1, ZNF212, KRTCAP3, DCLRE1C, LRRC8A, ANKS6, ZNF510, AHSA1, OPN1SW, USF3, CD38, H3-3A, TMEM97, SMAD3, RBM41, MPHOSPH10, TMEM154, KCNC4, HAUS8, AMFR, AGL, HNRNPA3, PBX2, TMEM126B, ATG14, RAB9A, OSBPL2, NAA38, FMN1, SLFN13, COX15, TOB1, EIF2S3, TRMT10B, RNMT, HERPUD2, CD248, LSM6, RRP15, PPP1R16A, GNPNAT1, HAUS5, EPSTI1, ALG11, SNRNP27, SLC25A37, LSM12, SOX12, SNX14, HAVCR1, SPATA1, ZNF497, TUBGCP4, AGER, PATL1, ZBTB41, HNRNPU, CPSF4, GPR180, PAXIP1, CASP2, ATG12, DCUN1D1, DOLPP1, EBAG9, CAPN3, CRYZ, PRDM1, NIN, DERL2, ERO1A, SRPRB, ALYREF, HARS2, CCDC154, MRFAP1, ZC3H4, NCSTN, DMTF1, GIPR, NOC3L, TNFRSF13C, GPR15, MAPT, PDCD4, CCNI, ZNF662, FBXL14, GAN, FAM76A, ADAM10, PABPC3, DDX55, EIF4EBP2, KDM6B, SRSF2, PIAS3, IFT27, CARHSP1, PSME3IP1, MANEA, RNF169, NIPAL3, H3C4, ZCCHC2, PARP9, TCL1A, TCEAL1, MIDEAS, H2BC12, MTA2, CAMK1, CAPRIN2, UPK3BL1, ADNP, PELI1, RUNX3, ARID4A, ZNF514, MYBL1, FNIP1, ZNF250, CTBP1, PRELID3B, CD47, TGDS, PSMD5, DONSON, SAR1A, GUCD1, SERPINB9, CEP78, WDR36, MRPL39, ARPC2, MRPL52, TRIM13, CALM1, SEPSECS, TYSND1, NAA20, CTSK, SKP2, NUTF2, NANOS1, CCNC, ADAM19, GPANK1, CHORDC1, GATA3, MLYCD, PXYLP1, ZNF10, PGAM2, DNAJC3, FAM110A, RNF144B, GAL3ST4, ZNF165, PBXIP1, SHISA2, DOCK5, DECR1, STXBP3, TENT4A, ACVR2A, GUCA1B, DR1, SAXO2, THAP1, TOR1AIP2, PCBD2, IBA57, LETM1, UGCG, ETAA1, NLRP6, EFNA4, ZC3H14, ATP13A3, RAD21, PPWD1, RBX1, LCAT, CCNJ, COPB1, MBOAT1, ING3, CCDC163, SOCS2, SLC48A1, GIGYF1, DNAJC21, PTP4A2, PON2, APOBEC3F, CHPT1, AP1G2, ZNF783, SLC22A5, TANK, BROX, MPZL3, RBM26, PTRH2, UCN, GP5, LENG9, DUSP7, NKTR, ZFC3H1, AMIGO3, RSKR, VPS35, DCAKD, GNG8, FBXW4, MAK16, TNFSF13B, ZFP62, PCMTD2, GBP3, SRSF6, CYP51A1, TGFBR1, CREB1, EIF1AX, RBM45, CAMK2N1, ETV3, LIN7C, NIT1, RHOF, IRF2BP2, TSC1, DENND2D, IAH1, USP51, FBXO4, TSLIG3A, NOMO2, FYCO1, SOS1, ZNF18, ANP32E, TAS2R31, POGLUT1, DUSP18, EI24, CYP2D6, COXFA4, ZSCAN12, SGCB, PLK4, EDEM1, SNRPB2, SOCS3, SACM1L, ABCD4, APPBP2, TOMM70, BBS4, APPL1, STX16, SRP19, PFKFB2, OXT, ATPSCKMT, MRPL34, GJB6, GSDMB, SRSF3, PLAG1, RICTOR, TMPRSS3, PDZD8, DCUN1D4, THUMPD1, RWDD2B, HAUS4, RETREG2, B4GALT5, RBM7, WDR43, SIGMAR1, SNRNP40, GOLGA7B, WDR55, STRAP, STRIP1, ARF6, SYNJ2BP-COX16, POLR1G, HNRNPL, JAK3, SDF2, LRRC37B, KRTCAP2, CALML4, DNAJC13, NEIL2, KDM1A, TMEM81, CCDC112, SLC14A1, PRKRA, EPM2AIP1, FCRL3, MYBBP1A, PAN3, CD151, GNAS, SLC35F6, TRIM59, ATP2B4, GP1BA, TRIM35, MYOM2, DLG1, ELMOD3, IRF2BP1, NADK2, TM2D1, POLDIP2, MED23, SLC25A53, CDV3, DHRS3, BCL11A, SAP25, THAP5, PRPF38B, CTTN, GCLM, CLEC4A, RAB11FIP2, FAM24B, MARCKSL1, CNEP1R1, IRF2BPL, HEXIM1, ENTR1, LY6G5C, ZBTB18, ADPRM, MIER1, ADAT2, PRKD3, SEC62, FLCN, TASOR2, ATF3, RFLNB, CCNE2, GPR174, EPPK1, BARD1, AGBL5, GPS2, CCNA2, CENPF, GCNT4, E2F5, CNOT11, MYB, HADHB, SNW1, RRAGC, B4GALT1, PAQR8, MED30, LONRF1, FBXO46, MOB1A, TXLNA, PAFAH1B2, ARL5A, SPCS3, ZNF706, PRPF39, DACT1, METTL4, UBP1, MIX23, CLEC11A, SP110, NABP1, SULF2, ZDHHC2, PPP1R3F, TRAPPC13, PIGT, CHP1, UBE2Z, TOMM22, MRPL10, RNF122, RAMAC, MT1X, SP4, PSMD11, TPM3, SOCS1, ANKRD40, LLPH, ADGRG3, BIRC5, PRRG3, ZC3H11B, STAMBP, FAM111A, NHLRC2, ZFP57, BUB1, BACE1, RNF103, NOL7, RAB33B, ZNF532, STAP1, TTC24, PROCA1, GAR1, ABO, RDH5, ZNF449, ZNF548, ANKRD10, UBA6, SGPL1, RIOK3, IDH1, NONO, CPEB4, MCOLN3, IFIT1, H2BC5, AASDH, ZDHHC18, SLC71A2, CCSAP, REPIN1, CDRT15, POLR1H, SSB, SETD1A, ARHGAP1, EBP, CTNNB1, RAB22A, MKNK1, ZNF518B, UTS2, TIMM8B, ZBTB14
